Paper: PMC4035745
Gene lists read by software from the paper's tables and supplementary files (Rummagene). Names were converted to human gene symbols, whatever the organism studied; row order is not kept.

Column: JGP_201411176.nxml--Subunit
Caption: more than 50 distinct ion channel subunits have been experimentally demonstrated to be S-acylated (**Tables 1**)  Pore-forming subunits of ion channels experimentally determined to be S-acylatedGluA1GluA2GluA3GluA4γ2GluK2α4α7β2GluN2AGluN2BP2X7KCa1.1Kv1.1Kv1.5NaV1.2AQP4CFTRCx32ENaC βENaC γM2RYR1
Genes (12): P2RX7 GRIA1 GRIA2 GRIN2A GRIA4 GRIA3 GRIN2B KCNMA1 GRIK2 CFTR RYR1 AQP4
